Gene lists read by software from the paper's tables and supplementary files (Rummagene). Names were converted to human gene symbols, whatever the organism studied; row order is not kept.

Genes (2423): CCL4, CREB3L1, CNIH2, RNF157, RNF207, OBI1, PCDHB14, VEGFC, CCL20, PLAGL1, BICD1, BAIAP2, EDN1, ST6GALNAC6, CBFB, ATP23, TMCC3, LARP1, PPP2R5D, SIK3, DAG1, ENAH, CNNM3, SNRPE, ADGRA3, RIGI, CST7, TTLL1, BMAL2, PYROXD2, IER5, GPR18, RELL2, DAB2, JUNB, JMJD7-PLA2G4B, MTA3, MYO9B, KLHL23, MANBAL, TGS1, KLB, NXN, SYCP2, MIER1, ART1, BDNF, PARM1, PDE3B, STIM1, HCAR3, ZP3, SERPINB1, SEC14L1, ACOD1, ISM1, FYB1, MXI1, DOP1A, NIBAN3, GBP6, ZFP92, PRR22, GLS, ALG5, UBD, CXCL2, PKN3, STAT5A, TCAF2, ISG15, UGT8, VGLL4, TSC22D1, IRAG2, IRF5, DENND5A, TMEM119, TAPBP, CMTM4, RPS13, TMEM129, WNT10B, PPP1R15A, MRPL4, IKBKE, LRFN4, SLC19A1, IRAK2, HES6, C1QB, PPP3CC, STX17, TLX1, CIRSR, GNRHR, RUSC2, CIITA, P3H2, TPD52L2, ZNF385B, CEP15, FOXK2, PGPEP1, DEPDC7, RALA, IL4I1, ASPH, SLC25A28, TBX4, SLC23A1, ATP5MG, SCLY, CCNA1, SLC39A10, HOXA3, MEAF6, C2CD2L, NXT2, POU3F1, SLITRK2, VCL, GCH1, SLC30A7, LTBP1, EMC2, NCOA1, H4C11, CNTN4, KIAA0825, RPS18, EIF4EBP1, MPZL2, BLOC1S3, SNIP1, CD80, AFF3, ZNF654, RPL9, SNRPG, FSIP2, UBE2A, CACYBP, NDRG3, CPAP, ZSCAN31, LAMC1, PGAM5, GBP2, UQCRH, GPR183, SELENOI, LSM1, ZNF117, TRIM69, CTBP2, CPSF4, ZC3HAV1, NIPSNAP3A, RBM43, MAP3K15, MAML2, TASL, FCMR, ARL4C, ZBED3, CCDC78, GBP3, NCF1, IRF2, ESRP2, AMOTL2, SPON2, SIPA1L1, ACY3, HGF, PLAT, HLA-DRA, ZNF674, NR4A3, UBE2D3, PELI1, VCPIP1, OGFRL1, PIK3R3, LDLR, PRR12, IL1RN, MAPK9, TANK, SP140L, SRRM2, SEMA3G, WASL, ERVW-1, CCL1, MYOM1, CPEB3, TRIM17, STAR, F8A1, AMIGO1, APOBEC3G, ANKRD13D, DUSP5, ZBTB12, CMPK2, NLRP1, MLLT6, SAXO4, MRPS26, NOTCH4, NOCT, SLC17A5, ANKRD18B, HCN3, SPSB1, FASN, CEP131, EYA3, SLCO4C1, GDAP1, ZNF205, TRIM5, CDH6, NT5C3A, ESYT2, CENPF, VOPP1, CD44, GSE1, PXYLP1, FAT1, ATXN2L, RBFOX2, AMPD3, MID1IP1, IRF4, ARRB1, C17orf100, HELZ2, DNAJC25, ENDOG, PEX3, TENT4A, CISH, GATAD2B, GLUL, ANKRD39, PTPN4, ENTPD5, INHBA, PAM16, KLHL15, B4GALT3, IFI6, LPAR1, MYOF, NCKAP1L, PSMB8, TACC1, FST, HUNK, PSMA5, KYAT3, TTC39A, GTF2B, RPL41, CCL4L2, RNF128, HS3ST3B1, SLC30A1, PBLD, FGFRL1, AVPR1A, TNIP3, LINGO3, ADAMTS15, TIAM2, SLC15A3, PWWP2B, RASSF7, TRAM2, RPS20, ZDHHC11, PRKAG2, AIM2, SLC9B2, ACSBG2, SYTL3, BMP4, GCSH, USP32, LAMP3, DNAJC18, AGFG2, CD53, LRRC17, MTFR1, ULBP3, XRCC1, ABHD8, PCDH1, SLC2A14, STAP1, AFG2B, RUMY2, FBXO39, HS2ST1, PCGF5, SIPA1L3, SIRT3, CTSS, GPRC5A, PPP2R2A, HPCAL1, PPA1, CASP7, MBOAT2, IFIT3, SIGLEC10, SIDT1, ITGA7, IER2, HIVEP3, BATF2, PATL1, CHRM3, NT5C1A, JCAD, TTC7B, SALL4, CNP, PELI2, ARHGAP31, ELL, MRPS33, NACC2, INTS12, PTPN2, PHACTR3, CARD6, SYNGR1, MFN1, EPB41L3, CXCL9, SEMA4A, LRRC75A, SQOR, MAPK14, ERV3-1, CDC123, PSIP1, PDPR, MKNK2, ATP5MK, CHST15, ABTB1, TTC7A, SLPI, PITPNA, GOPC, ACSL4, ARID4B, STC2, TOP1, GRK6, UBA52, FBXO7, TBX3, SFRP1, MT1X, GNB4, HERC4, AGAP3, RAB27A, RERE, IFNGR1, PLA2G15, SERPINB13, TRIM8, ITPRIPL2, GIPR, SCAI, TPRG1L, NUDCD1, CTDSP2, GDE1, DUSP16, GNA13, CCL22, POU5F1, REL, ZCCHC2, ETNK1, TNF, ABHD4, TLR4, TUBG1, HAPLN3, IFT54, METTL9, THBS4, LRRC8A, PLIN2, MLPH, CLCN7, SCO2, THRA, TSPOAP1, SFXN3, FERMT3, ITGB5, FTSJ1, ARHGEF2, MED21, KIF21B, HESX1, RNF144B, ITGAX, TNIP1, GHRL, MTSS1, BTBD3, IRF8, GDF7, GPR132, ACAP3, RXFP1, TPD52, FICD, HPS3, PNPT1, SMNDC1, TOR1B, ANKRD33B, RNF114, ADO, FSCN1, CDC20, USP3, PLD6, TXNDC17, SMTN, GALK1, PRRC2A, ETV5, SYNJ2, SRFBP1, RELB, SYK, DLGAP5, LIN52, SLC43A1, HARBI1, SNX7, IFIT5, GREB1, BBLN, STARD5, PLA1A, PKN1, MUC13, LPL, UBE2D1, TESMIN, SLC25A12, NHSL1, C21orf91, SLC46A3, MYCL, RIMS4, WNK1, FN3K, SKI, BCL2A1, PIM2, KLF3, KBTBD11, MEF2D, H2AC6, TEX264, N4BP1, TNRC18, SP110, NLRC3, PLEKHA2, PTGS2, NEMP1, TMEM38A, RPS16, CD180, FGF10, RFXANK, ATP1A2, MAN1C1, ZFHX4, CASP10, IL3RA, SPTBN1, NR3C1, IL7R, DDX60, RTN4RL1, APH1B, TACC2, NFATC3, MS4A7, SP9, BCL2L14, GPBP1, ARSJ, TMEM106A, PRUNE2, TNFAIP3, AKT1, WDR37, SAV1, ADAP1, HCAR2, PSPC1, PSTPIP1, MTR, NR1D1, RECK, EDF1, ZC3H12A, COX16, AQP11, IMPA2, RTL8C, HACD3, PPM1M, ITK, GLMP, TOMM7, PRKD3, STRBP, CRIM1, CDK19, SLC16A13, ARHGAP6, GPR180, POMP, TBC1D9, CNDP2, C1GALT1C1, NRP2, MACC1, HDAC3, RTN4R, IL1A, PTPN3, DBNDD1, FRMD4B, PEX26, KIT, WDR6, CABLES1, LRRK2, EPHX4, RFX7, CYP51A1, SOCS3, PTGR3, CDC42SE2, ITGB8, RNF168, AARSD1, HSD3B7, GYG2, LGALS3BP, CCRL2, PLPPR4, WTAP, SNX2, B4GALT1, RASAL3, BRD3, HDAC5, FAM177A1, TDRD7, OXSR1, RFX1, VGLL2, PILRB, CACNB2, TTLL12, POLRMT, SRC, SCD5, MICAL2, PORCN, IFI35, TMEM86A, GPR176, STX12, DDAH2, DDIT4L, AK4, ELOC, SCHIP1, FIGN, STAT4, ZMYND10, PYGL, CD74, CEACAM1, ADORA2B, HLA-DQB1, MED6, ENHO, SUSD6, FJX1, CUL2, CXCL3, PLCE1, APOL3, OTUD4, GHR, SLA, ADAM11, DRAM2, RNF19A, THEM6, DAPK1, TLR8, MLKL, SLC7A7, BHLHE40, MPHOSPH9, CCL3L3, CORO2B, STX11, NARS1, TNFSF9, EVI2B, TFG, PANX1, INKA2, IL6ST, CNN2, PI4K2B, NT5DC2, TRIP4, MFSD2A, PCDHGC5, AMER1, APC2, ALDH4A1, KCNJ14, ZMIZ2, IRX3, BICRAL, KITLG, USP25, CLMP, PPFIBP1, GNG12, KCTD6, ELFN1, PALD1, ANKRD13B, CDC37L1, C8orf88, CYRIA, PSTPIP2, SERPINB9, SNAPC2, PARP14, CPAMD8, WBP1, DEF6, SPTSSA, PLEKHH3, FAM177B, ZFYVE26, NCAPD3, TOX2, STEAP3, USP6NL, DNPEP, ZNF830, UCP2, GPR88, KIF7, DZIP1, FHOD1, CDR2, CXCL1, MYADM, ANXA2R, TBC1D9B, MELK, SLC25A29, ZNF429, NUGGC, USP35, PRLR, TRIM3, EPB41L4B, ZSCAN32, NUB1, RANBP2, DIRAS1, ZBTB7A, TEDC2, PMAIP1, CSKMT, ICMT, STARD9, MCM4, ZNF837, SERF2, LRP5, RPS25, TBC1D10C, FCRL6, IFI27, CACNB4, CXADR, DVL3, MOB3C, DRC2, OAS3, HILPDA, RIMBP3, LRTM2, ZNF70, SLC9D1, SOX18, SLC16A8, PLEKHG2, RAB33B, CCNL1, B4GALT5, DGKZ, SNAP25, SASH3, RIN2, SLC12A9, ELMO3, ARL6IP6, RASSF9, ZNF699, PDCD1LG2, IL27, KANK2, CERS6, DEAF1, IFNB1, CYP2R1, GNAQ, GCNT4, RASGEF1A, RCN3, TPGS1, RIBC2, CLIC4, MICA, BOLA3, EBI3, IGF1R, CACNA2D4, PAQR7, LMNB2, SLC44A2, LTB4R2, PRPF3, BMP8B, TNFRSF10C, P2RX7, MAD2L1BP, ZNF254, IRF2BP2, SLC2A1, ZC3H12C, IGFBP4, ZNF827, DOK2, BCL7A, CACNA2D3, GPRASP3, NRG1, NECAB3, CYLD, CCDC117, DDX42, RASSF8, FLVCR2, IL36G, TXNIP, S100A14, RAB2B, CD86, TUBGCP2, TOMM70, MXD1, NME7, ANKH, FCGR2C, SLC22A31, ARHGAP9, SMAD2, FBXO38, KRT79, PTPN9, DLG3, CTTNBP2NL, RAB9A, JAML, PIK3R5, TMSB10, ZNF43, CCL2, RGPD8, RPL38, PYGO2, EIF4E3, IL1B, SIX2, TRIM36, NBPF26, RALBP1, WDR62, SH2D3C, ATP1A1, STOX1, MTMR12, CLDN23, RELA, ZNF165, SLAMF1, SOX12, CBX2, ELAVL2, L3MBTL1, TMEM169, NUDT7, RAB37, CREG2, MYO15B, MMAA, CDNF, SLC10A5, CHN1, RPS6KL1, USPL1, KIF26B, CHST10, CDK17, COL7A1, TMEM140, ZNF516, MPEG1, NUDT6, PHOSPHO1, ZNG1A, CD109, LGMN, LRRC37A, VPS9D1, FBXO41, ABLIM2, TMEM39A, ALPK3, IFI16, RASA3, STEAP2, CBX5, RAB26, AIFM3, DHRS3, F3, LRRC3, VAV3, NMI, CACNA1A, TIPE3, CCN2, FAM114A2, COQ10B, DNAJB9, CD72, DUSP4, OTUD1, KIRREL3, TP53INP1, TSHZ1, MSC, SPATA31F1, SAE1, ANO8, ZYG11B, HAPLN2, PCDH17, MAPK13, PKD1, EIF2AK4, PAX5, SNX20, RPL39, OAS2, HRH2, PLXND1, MYD88, EFNA4, NOS3, NAMPT, SIGLEC11, NFE2L2, ASB1, CXCL11, PI4KA, CCDC24, GOLGA8N, GDI2, HEY2, PSRC1, EGFL8, ENG, CDC42EP2, GTPBP8, BIRC3, IL10RA, CYTH4, GOLGA8O, RHOU, HCST, PLSCR1, OGT, ENY2, RAB10, LYL1, OASL, FILIP1L, PPP1R3C, STARD4, TBL1XR1, LHX2, AARS1, SPNS3, CLEC2D, BTN3A1, NFKBIE, RNF215, IL18BP, TPPP, SMARCA2, LSMEM1, ITPRID2, PLPPR2, XIRP1, TIFA, CARD9, RTCB, UQCC4, LRP1, SESN1, IRF1, KHSRP, LRRC4, MMD, PHLDA3, RPLP1, SCMH1, OPTN, TERT, PKD2, UBR1, HK3, HDGF, ADAMTS5, B4GALT4, ZC2HC1C, UHRF2, PSMB9, PPP1R3F, EIF2AK3, PRPS2, CCDC32, REEP1, ANTKMT, FAM222B, ACKR3, TMEM171, SVBP, PARD6G, MAST3, MACF1, CD1A, TGFBR1, ROBO1, EIF4G3, NIBAN2, HERC6, KIAA0040, LPCAT2, TIPARP, MCL1, IL7, PSD4, PCDHGC3, MREG, TAP1, MRPL12, SMAD1, BHLHE41, ZSCAN30, KLHL28, CHST2, UHMK1, ROMO1, OR2I1, MTHFD2, GK, ABCB9, UBL5, SLC38A1, ATXN1L, RNF41, TAP2, PDE4D, GNB1L, PLEKHO1, HIVEP2, CDC42BPA, HBB, MX1, INPPL1, PARD3, SRGN, STK3, HNRNPLL, SPATA33, SSX2IP, MARCKS, RRAGC, SYPL1, BSN, PCDHGA10, GSAP, TRMT1L, CPM, LAPTM4A, ZC3H12D, RBM22, MARVELD1, SDSL, FZD9, DMTF1, RPAIN, RPL37A, ACAP1, CIROZ, TMEM245, BAZ1A, ANGPT1, CD69, SRPK2, EP400, SFXN5, MYO15A, TMA7, GTF2E2, FAM241A, ATXN7, EDARADD, FAT3, BHLHE22, RGCC, TXNDC16, TMC6, NPHP3, TMX1, TET3, ELF4, ETV3, MRPL32, SLAMF7, CLEC2B, ATM, C1QTNF1, FNDC10, NLRC5, CKS1B, LTK, TRIM22, ENDOD1, HERPUD1, RAB5A, TLN1, IL12B, METTL18, AIDA, CNR1, ZNF841, CD300LB, ZNF792, OXCT2, ISG20, HLA-E, DDX60L, ATP6V0A2, HINT3, SHFL, RIPK2, TMEM217, CLIC2, FUT7, CBL, HMBS, KLF6, SPATS2, XYLT2, GGT7, SPDYE5, SAP18, EXOSC2, ANKRD52, RGS14, USP15, TRIM2, PTPN7, IL12RB2, SDC1, MAP3K8, SERPING1, BMPR2, ZNF154, UNC5C, ASPM, GFI1, RPLP2, HOMER1, OGFOD2, NCOA7, IRGQ, WNT5B, TOB1, PDXP, CLIP3, MAFB, OGN, APEH, RAB3IP, CHD4, KBTBD2, SYNPO, CIMAP1C, FBXO8, ADAM19, DBN1, HMGCR, GOLM1, JAG2, SHMT1, SLC41A2, GKAP1, KIFC2, BLVRA, RPA1, TNFRSF9, ABCA2, KCTD12, GMPR, HHIPL1, PPM1H, RPL26, CDHR3, OSBPL3, KCND1, TMEM9, PIGL, UBASH3B, GRIN3A, C3orf38, FGF2, RPS21, RPRD2, COX6A1, SNAI2, MUC1, FARP2, BCL3, EHD1, RNF166, IDO1, FLI1, PRAM1, KIR2DL4, RNFT2, RICTOR, GDF15, ELK4, ADAR, TCEAL9, PTX3, PGAP1, MCUB, RSU1, MINDY2, PSMA2, MMP13, CORO1C, OGG1, CHCHD7, UBE2L6, MYLK, ATF3, PDLIM7, ARID5B, FBXO6, NUAK1, ISCA1, FGD2, SULT4A1, NOC3L, LPGAT1, RXFP4, MADD, LIMK2, DDX23, MALT1, IQSEC2, TMEM161A, BTC, PACSIN2, ETS2, HSD17B11, RTP4, IRAK4, TRAFD1, NDUFB4, MOGS, PIM1, PIP5KL1, BMP8A, KDM6A, MIB2, MRTFB, VRK2, RUNX3, TNFSF10, VLDLR, NFKBIZ, DNMT1, PLOD2, EHD4, NOSTRIN, SRD5A1, SKIL, SWT1, SLC30A4-AS1, PPP1R3B, TIA1, SUGP2, NOD2, NELFB, ALG2, IL2RA, NDUFS8, GDPD2, GPT, BCKDK, PTGS1, ZNF589, USP12, TFR2, UQCR11, SPRY2, NLGN4Y, EXOC3, ATP2B4, PARP11, ST8SIA5, TYMP, BTG2, KLHDC3, PIR, PSMA4, SYNE3, HYCC1, NFKB1, RCBTB2, SLC37A1, SYNPO2L, PKDCC, PIH1D1, BRIP1, ATF5, ADCY1, PCDHB4, IL32, RSAD2, SLC35F1, SEC11C, PDGFRL, LDLRAD3, PLA2G4A, TMC7, SLITRK4, USP30, RMC1, B4GALNT3, FAM168B, RBM7, CUL1, ABTB2, TMEM150C, AHRR, PATE2, NDUFB1, CREBRF, SIGLEC9, APOL2, DISP2, CASP5, UBAC2, ANKRD1, PMFBP1, GPLD1, ATP5MJ, PHKB, CRISPLD2, ATP1B1, CREM, FMR1, IRF7, LGALS8, NDST3, VPS26B, SEC61B, CCSER2, OPLAH, HSD11B1, LBR, NDUFB8, GEM, CAMK2G, IFIT2, ARL5B, HPCAL4, GGT5, LNP1, NDUFS2, IFITM2, MAP6D1, HELB, KIF3C, FKBP5, PSME1, RUNDC3B, AKAP7, IFIH1, LCP2, ABL2, PLXDC2, FLRT1, ADAMTS4, PPP2R3B, CD38, KPNA5, NOG, HERPUD2, ENPP2, MGAM2, IFFO2, CCDC121, WARS1, BMP2, GRAMD1B, ARRB2, EPOR, MAL2, MRC2, ATP5MF, ZC3H11B, NKX3-1, CCNYL1, TEX2, FRMD4A, ELOVL7, PLEK, FYTTD1, ACSL5, DTX3L, JAK2, GNG5, UFM1, SAMSN1, SMARCC1, FBXL20, PTPN11, NAA40, PXDC1, RSPO3, COMTD1, NFIA, CD83, CASP8, TNFAIP6, CHST13, TRAF3, FBXO33, PAGR1, FZD3, DAPP1, UBE2E1, SIT1, DNAI7, FCAMR, BTAF1, PNPLA6, ADPRH, NINJ1, FAM168A, ZFP36, CPSF1, RHEX, BEND7, JARID2, KMT2D, ETV6, MEX3A, SYNPO2, COL4A1, AGO4, EPSTI1, DOT1L, DDN, TRIM26, SUSD3, PIP5K1C, NFE2L1, SP4, TINF2, IER3, BOD1, USP42, PEX12, DUOX1, DKK2, DAAM2, TAX1BP1, LITAF, SSH2, HERC5, CA2, CNKSR2, TCF12, GASK1B, COLGALT1, STAT3, CEP57L1, AK9, ARHGEF17, SNX30, SLITRK5, CCL13, RAB39A, ABAT, ANKRD63, SOX4, SLC12A6, MT2A, RUBCN, SHROOM2, GBP4, SCYL3, CBFA2T3, PTP4A3, MOB3A, CSRP1, LTA, ARHGAP4, UQCRQ, C2, CLCN4, DHX58, GLDC, XBP1, FBXO16, NRN1, LPXN, RCN1, RIMS2, MAT2A, TRIM38, DYNLT1, VCAM1, STK26, WASHC4, NNT, CLEC10A, ANKRD22, ZNF326, MARCKSL1, CCL3, CGAS, ALAS2, PHLDA1, SPPL2A, SUMF1, EED, H2BC21, SLCO2B1, MNX1, LRRC73, ZSWIM9, GCNA, ASPNAT, QPRT, BRI3, ADGRG2, PDGFC, ITPKB, NDUFA9, ADAMTS6, NFIC, CASP3, CCL8, A2M, XRN1, RRAGD, ARL5A, PRKDC, BID, DOC2A, RAD9A, RREB1, PTPRA, ATF7IP, GNAL, DNAI3, RFTN1, NACC1, FUT8, E2F2, SEMA3A, XAF1, PREB, PDLIM2, ESRP1, NCAPD2, IFIT1, ETV7, ARHGAP25, BCAR3, CERS4, TMEM51, RGS16, PRR5, NEURL1B, DOCK2, ENTPD6, EIF1, EMP2, NDUFC1, FDFT1, NCOR1, FOXD4, KRABD3, YTHDC2, ANGEL1, DUSP7, NABP1, LY6G5B, ZNF10, PYCR3, SLC20A2, SIX1, DGKA, TULP4, APOL1, PHLDB1, LYRM4, SLFN12L, MEGF11, TMEM47, IGSF22, PKP4, RBCK1, SAMD9L, METTL22, RPS29, CHD6, TRAF3IP2, MCOLN2, ZNF600, ZNF280A, RBMS1, APOL4, MBP, FLT3, RMND5A, KLHL33, FGR, AHNAK, TNFSF8, FRMD3, WASF1, APBB1IP, FCGR1A, SMCO4, EIF4A1, EMP1, CNRIP1, CA13, ANTXRL, NRROS, CCNJ, NUDT15, RASGRP2, PALM, INPP4A, BCAS4, PHACTR4, NUMBL, ARID5A, MEIOC, FAM131B, CTDSPL, KYNU, STXBP4, ANKHD1, AUNIP, GCLM, IFI44, CTU1, TAB1, KDM6B, PYGB, AGO1, ARK2C, ACSL1, HLA-B, H1-5, LDLRAD4, TNFSF15, CSNK1E, MAX, SRGAP2, KDM5B, SPIRE2, TGFB2, SHMT2, ANP32A, PTK7, MMP7, GALM, PTGER4, TTC3, GET4, ABI1, UBXN7, BIVM, IL6, FCGR2B, ANKFY1, MEF2C, RYK, UHRF1, GIMAP2, CSPG4, CCDC88B, CPXM1, ZNF660, BAZ1B, SOCS7, PARVG, IL23A, MYO1F, ZNF445, LHFPL2, JAG1, ATP2B2, CYREN, STMP1, BET1, NPR2, GTF2F2, CTNNBL1, BLZF1, OPN3, ABCC5, SAPCD2, NFKBIA, ZNF8, FOXF1, GPR137C, SLC2A11, ERMP1, BTG1, UNCX, SERPINB2, ANKRD10, TBXA2R, SDC4, ADGRE5, SGIP1, PLXNA4, RFX2, PDK2, KMT2C, CASTOR2, MEMO1, ELAVL1, TMEM131L, HSPB7, SIRT4, PARP12, UCKL1, SNAPIN, FAM81A, KIF5C, UQCR10, CUBN, RPS27A, GATAD2A, TMEM87B, CERK, NECTIN3, MYPN, CPEB1, RGS5, DHRS13, RORA, ENOPH1, FAS, TNFSF13B, SCLT1, MPL, LRRC25, B2M, TTYH3, LYST, SLC25A40, FOXN2, PML, HDAC7, GAS7, STRADB, PTPN13, RPS6KA1, LANCL2, TIPE1, SOX5, FAM111A, FAM20C, TRERF1, SNED1, CAMK2B, TGM2, SPIN1, BNIP3, BRI3BP, DRAM1, PZP, SPTAN1, ESYT1, POGLUT3, GADD45B, AHDC1, SGSH, ITGAL, MEFV, ZYX, PEX6, LMO4, CD70, DNAJC22, RBMXL1, ZNG1B, NSD1, FAM221A, ZBTB43, MICB, TJP3, SNRPB2, RETREG2, TRIM14, PARP9, ODF2L, ABR, SCO1, SLC20A1, SLAMF8, KHK, FBXO43, HMGN3, TMT1B, NLRP3, CFP, RPL27, ROM1, CREB3L2, TMEM138, RAB11FIP5, RNF213, SLC38A5, VASN, FOXO4, NSD2, TOP2B, GPHRB, CYP46A1, NDUFAF2, TP53I13, PLXNB2, MTSS2, CCDC9B, KCNAB2, TASOR2, VIPR1, ZNF730, ADD3, PTDSS1, NGRN, USP18, TTYH1, ZNF850, LAP3, RAP2C, STOX2, RADX, KRABD5, TRA2A, ZDHHC11B, SCD, CDON, PPARG, ZNF724, MASTL, CDC26, FANCE, SPNS2, RIMS1, DCTPP1, GRAMD2B, TFEC, RP2, BTN2A1, MGAT5, TMUB2, RNF19B, HSPA12A, ADD2, LILRB1, MEP1B, TRIM25, MAZ, MIEF2, ALAS1, UBP1, TBC1D8, KAT7, CRISPLD1, NBN, CDC42EP1, LCMT1, TMEM45A, CD5L, PHF10, DOCK4, C3orf80, ERAP2, SUB1, RAB29, FGL1, ACTR1B, GABRB1, ZNF573, USP22, RMI2, ZSWIM3, ZNF740, JUN, PCNT, COXFA4L3, LRRC45, SUV39H2, BTN3A3, SARDH, ADGRA2, TRAF1, FSD1L, FGD4, SERPINB7, BACE1, PELI3, GPR84, DHCR24, RCOR2, ALPK1, ALDH1A3, UBTD1, PIM3, GBP1, GJA1, TICAM1, DLL4, ADAMTS1, DCBLD1, CALHM6, ARHGEF3, LASP1, INPP5D, NAALAD2, TBX20, TFAP4, HOMER3, ADGRD1, RHOF, ZMYND8, PXN, PPFIBP2, VASH1, SAMD1, SH3PXD2B, TMEM41A, SP100, BTG3, PPP2R3A, WWC1, MVK, ADAMTS8, LPAR5, STEAP4, GRAMD4, TMEM62, HSD17B6, PERP, ALKBH2, FEM1C, NOTCH1, STK10, CXXC5, TRMT44, ARHGEF40, TNFSF14, HOOK3, S1PR5, WDTC1, CAV2, GOLM2, TXN, SSBP3, FOXK1, COL22A1, WDR88, RTKN, SELENOK, YEATS2, ARHGEF11, CXCL10, ZNF366, NKAIN1, GRK2, SFT2D2, APOBEC3A, METAP1, ZNF584, TLR1, SPN, ERVMER34-1, SCARB1, MSRB1, LDLRAP1, BLTP3A, CSTF3, TRAK2, APOL6, L3HYPDH, CERS1, TBX2, GLRX, IFITM3, FEM1A, NPHP4, LTA4H, DDX52, VPS28, EGR2, CXCR2, ZNF318, MORC3, STAT2, SPRED3, DCAF13, OGFR, FRMD5, HAGHL, MTUS1, ARMC2, DCP1A, TBX15, ATP6V1B2, CCDC171, KLF5, RAPGEF2, ELL2, LDHD, SBNO2, STAMBPL1, DSCC1, HSPB1, PCDHB3, SLC15A4, RASA4, C1GALT1, PSD3, CCR7, CPNE7, CALU, TTC34, ARPIN, PRRG1, PDZD4, RDH10, SLK, BATF3, STAT1, BDH1, CORO1A, ZIC5, SLC37A2, AP4M1, LRRC27, ADARB1, EBAG9, FN3KRP, C12orf75, RSAD1, NCOR2, EID2B, CXCL8, COX6C, RNF145, NAXE, SNX5, TMEM170B, ADAM10, PARP1, SLC40A1, PRPF8, EYS, SEC61G, HAS3, IL15RA, KIAA0930, DEGS2, RPS11, LYN, CHST14, PLXNC1, LONRF2, DUSP1, RAPGEF4, LACTB, CTNNB1, TPST2, RCHY1, ST6GALNAC4, ITGB2, RAB6B, EIF2AK2, TNFRSF1B, EPHA1, ZNF710, OSBPL7, USF2, PTPN14, PPP2R3C, ZNF704, SACK1H, LRRC20, SAMD9, CD274, FAM135A, HCFC2, MSMO1, CPNE5, NDST1, G0S2, HYAL1, FGFR3, PRR7, PNPLA3, MRPL27, SPINT1, CCDC71L, TUBG2, SNN, TMEM131, SLC29A4, CEBPB, CUEDC1, PSME2, TXNL4B, SH3BP1, ACP4, B4GAT1, PTGIR, ACOT13, ADGRB1, PRDM1, UBE3D, PC, PLCXD1, SMG9, MOB1A, YPEL3, RGS1, IFI44L, COL9A3, TAGAP, CAMSAP3, OAS1, MAML3, SRP14, TPT1, SAMD10, KCNJ11, PPP1R9B, TXNDC5, TEFM, IL31RA, FAM76B, SECTM1, ZFP36L1, ALG1, TNFAIP2, DLL1, RFLNB, ARHGAP18, CORO2A, MEX3D, CD40, FGFR4, CCR1, CUX2, FGD6, MEIOB, UCN2, EIF4EBP3, CHD7, CSF2, AK1, RBM17, ARAP2, TLE3, OPRL1, TMEM120B, WNT1, CDKN1A, TMEM132B, GABRA4, SLC9A3, FGF6, HOXD8, SLFNL1, SOD2, HIRA, HLA-A, BIRC2, ZHX3, MX2, N4BP2L1, ASB14, ATG3, RGMB, PCOLCE2, SAT1, CDR2L, PPM1K, HBA2, ZFTRAF1, ZNG1E, MAPKAPK3, COL3A1, PLCB3, TSC22D2, SRGAP2C, SERPINE2, RGPD3, FAM194C, RASGEF1B, LENG8, COX7A2, ANKIB1, CTBP1, SCIMP, SLC35F2, PLAAT4, PCDHGC4, NME2, NEK10, TLNRD1, HPDL, MMP17, EIF4A3, ALDH5A1, CALHM5, PPP1R3G, PDE4B, MMRN2, ANKRD28, C4orf33, SNTB1, RCOR3, CIAO2B, GPR157, SHOC1, CLTC, UAP1L1, CFLAR, DTX4, CXCL13, DHCR7, TRIB1, RAB11FIP4, C6orf58, PHETA1, RAB8B, ACOT9, TWF1, ATRN, CLDN1, MPRIP, RHOH, FAM107B, LRIF1, DNAJA1, RNF138, USP24, ZNF200, CCL5, TCF23, LYSET, XPO7, SMIM20, SHH, FZD2, CAP2, IFITM1, ABI2, CEBPD, RNPEPL1, BEND4, SLC5A3, UBE2E2, CCDC112, TEF, PAQR5, SAMTOR, P2RY6, BLNK, TLR2, USP2, ESPN, HHEX, TCF24, FAM163A, ATP5F1E, XKR6, CORO1B, CSRNP1, KBTBD8, PPFIA3, SLC67A1, AAK1, RBM38, KCNJ2, UBE4B, RASSF4, SLC7A6, SLC22A23, NTN1, RGL1, STUM, TLR7, DGCR6, GBP5, SLC43A2, MTX3, PDCL, PHF11, AKAP1, AGPAT2, TTL, SLFN5, ICAM1, RSPO2, PTCH1, C16orf54, EBF1, CTIF, EIF1AY, AGAP1, CNN3, ATP5ME, SLC1A2, ERCC2, RASA1, SNX32, CLUH, NMUR1, KARS1, PRDM12, NTSR1, CSF1R, GPR3, PABIR3, PPFIA4, DUSP6, ZSCAN23, LILRA5, ASB13, ATP6V1C2, RXRA, DSE, TRIM21, TNFAIP8, CYB561, GTPBP3, SEMA3F, TRIM65, SH3KBP1, PCM1, CSF2RB, ZC3H8, C2orf72, GPRC5C, SLC39A1, KIAA1549, ERF, DAGLA, TRAK1, RPL24, ASIC1, KIAA1671, TXNRD1, CHCHD2, PRSS57, MAP3K13, DNAJC12, PANK3, FAR2, DCLK2, DUSP2, IGSF11, TSEN2, ESYT3, COX7C, UBXN2A, RTKN2, POLR3D, SFXN1, RIPK1, CPNE2, SH3RF2, ISOC1, TMEM223, CMTR1, POU4F1, ITGA5, SQLE, IL1RAP, HMX3, SAC3D1, NRSN1, IQCH, PLSCR4, SLC24A4, DNAJA2, RASD1, DLG4, ONECUT2, CCL15, CHST7, NFKB2, SNAI1, KLF16, TPRN, TMEM91, ZNF664, ZNF69, LANCL1, STARD13, SPATA31F3, CASP4, TRADD, ZNFX1, ZNF726, AJUBA, DGKE, ZNF267, HIF1A, SETD7, ETV3L, MB21D2, ARRDC3, SEC24A, DOK3, TOMM5, PDP1, UBXN10, SLC7A2, PCDHB8, ABHD2, C1orf21, BASP1, GTPBP1, CBX8, CLOCK, LRP8, VCAN, IRAK3, MAP4K1, LASP1NB, PLIN3, MESP1
Column: 41597_2024_3076_MOESM1_ESM.xlsx-Supplementary_Table_4-Unnamed_9

Genes (428): NAV3, DHRS3, RIPK2, PDSS1, GLS2, FCGR2B, IRF7, NPIPB11, CCL2, SCUBE3, NDST3, IGFBP3, STEAP4, DGKI, GALM, LPO, RNFT2, MAP2K1, SERPINB4, SETBP1, ITGB8, PIM1, LOX, MMP13, JUN, MRC2, OSGIN2, MS4A4A, GAS6, ABHD1, PYROXD2, NRG1, MEF2C, NR4A2, HAS3, HAPLN2, RUNDC3B, MMP12, FAM241A, EBPL, SLC30A1, VCAM1, CITED2, MMP8, OSMR, INHBA, SYNGR1, BLVRA, TRANK1, F3, CCL4, CXCL1, KIAA1671, FCGR1A, TERT, ATP9A, HMGB3, COX6C, SDC2, IL23A, PPFIBP2, INHBE, MT2A, RHOH, LBH, MAP4K1, SIGLEC1, PLAC8, YBX1, LIMA1, TBX3, ARL4C, MMP7, NEBL, KBTBD8, ACOD1, CTNS, PARP14, SAMD9, MALT1, ARHGAP4, MLXIPL, CORO2B, TRAF1, ROMO1, EPAS1, NEXN, HOMER1, NT5E, CREG2, EMC3, CAMK2D, ITGAL, SCIMP, ANKRD22, RNF213, CHRNB2, FGF2, PSTPIP2, P2RX7, MMP1, CCN2, RCN1, C6orf163, IER5, PPM1H, TMEFF2, TBX15, TNFRSF9, AFG2B, AHNAK, RNASE1, ZNF697, PALM, MEGF11, SPATA31E1, DUSP14, KLF10, NOD2, ARSJ, ODC1, FOS, CD274, NXN, PRMT9, MX2, AKAP5, TAF13, TGFBR1, GDF7, CEP85L, PIK3R5, FGL2, ECM1, CCL22, FLT3, UBD, ARHGAP18, CCL4L2, DOT1L, NRIP2, ATP5MF, ASPNAT, SEC61G, P3H2, ZNF654, CYSLTR2, ATP1B1, RFTN1, GBP5, FLVCR2, CD1A, CYP27A1, PDCD1LG2, CD69, CSF3R, TMEM47, ATP6V1C2, CNIH2, NCF1, HSPE1, ITGA6, APCDD1, NTS, CALCRL, IFITM3, REEP5, AREG, OAF, BCCIP, GPR183, OAS3, MMP10, PKIB, IL1RAP, IL10RA, GLI1, CCL5, LAIR1, SNAP25, PPFIBP1, NOTCH2, SAMSN1, PRDM8, NR4A3, CEMIP2, MGST3, CFI, PLAU, CBR3, IL1RN, FAM114A1, GPR88, BIRC3, SNAI1, MXI1, NRROS, ZSCAN16, P2RY8, ERRFI1, SNX9, PIGR, ARRDC4, DUSP1, TENM3, TXNDC17, COL22A1, PTTG1, ZNF474, GCH1, SERPINB13, MB, DUSP2, SYNJ2, NCF2, ERV3-1, DAPK1, ACVR1, NCAM1, XIRP1, MACF1, ICAM1, ID1, HSD11B1, GCNT1, SEMG1, CXCL9, B3GNT5, ANXA8, FCMR, PTGR3, PDE4D, RGL1, ATRX, SYNPO, STK17B, FRMD5, KITLG, FOSB, KLF5, OLFML3, MGP, RPS28, UBE2L6, SLFNL1, NRN1, PKD2, ABTB2, MPL, SYNPO2, RAP1A, CCL3L3, FAM20C, OLR1, ZFP36, NECTIN3, DUSP5, KCND2, PTGS2, SOCS3, TIPARP, PLXND1, TASL, AZU1, GPR160, PLA2G4A, SMIM3, EDN1, SLC2A1, HDC, RSPO2, NCR3LG1, PRKCA, EGR1, CXCL10, MREG, FLRT1, KIAA0040, CYBB, IDO1, AEBP2, TOP1, DHCR7, ADCY1, TGFBI, DUOX1, FKBP5, ACP3, CRISPLD1, EMB, RPS6KA1, CTNNB1, AARSD1, SORT1, GPAT3, HK3, RCAN1, RPS25, LRRC8C, ZMYND10, DAPP1, PLCB1, BCL2, INSM1, IFI44L, TSPAN7, HSPA6, EGLN3, NPM1, ARMC9, RDH10, STARD13, DHTKD1, SLC30A4, KCTD12, VCAN, BTBD19, RIMS4, PTPRO, ANGPT2, GDF15, RSPO3, CLDN1, FOXO4, SRPRB, ZC3H12D, STAMBPL1, CITED4, MARCKS, FASN, CCL1, DCUN1D3, SLA, SALL4, EGFL8, ENPP2, BNIP3, KMT2D, CD84, GEM, QSOX1, PRDM1, RPS21, COL12A1, LRRC8B, PLXNC1, DPH5, DKK2, MAP3K8, FGR, C1orf122, JAG1, P2RY1, SPRED1, LRRK2, ANXA1, NFKBIA, CACNA2D4, CD44, ABCA2, CISH, IRF8, CSRNP1, DYNC1H1, FABP4, ANKRD1, P2RX4, ALDH1A2, CTSC, OTUD1, OGFRL1, CYP19A1, PDGFB, STEAP2, HUNK, NFIC, TRIB1, PARM1, ITGAX, PPP1R3B, RPS18, LTB4R2, CSPG4, RIMS1, TRAFD1, SLC24A3, TSNAXIP1, ATP1A2, SP9, ELAVL2, MYL9, LDHA, CXCL8, TGM2, CD40, POLR2A, SLC44A2, LENG8, ALOX15, SLC39A8, CCL8, NFIA, FGD2, APBB1IP, MAPKAPK3, COXFA4, NOTCH1, PICALM, ENC1, F13A1, SERPINB2, TLR2, UBL5, TNFRSF21, CXCL11, PFKP, CDH2, ST8SIA6, PLXNB2, MGAT5, CTTN, TESK2, FCER1A, FCRLA, PPP2R3A, ELL2, MMP19, PGPEP1
Column: 41597_2024_3076_MOESM1_ESM.xlsx-Supplementary_Table_4-Unnamed_18

Genes (416): DOCK10, LSP1, SATB2, RASSF5, LAP3, ACSL1, SAMD9L, DBI, TMT1B, ASPH, RFC2, STAT3, VIM, GAA, RPA3, LRRC8A, SRPK1, GMIP, IQGAP2, CYFIP1, FUT8, MCMBP, ASAH1, ARL8B, NPC1, HM13, DUSP23, ANXA5, HAT1, NAGK, CTSB, SMC1A, METAP2, NIBAN1, MYO9B, MYO6, S100A6, IRAG2, CKS1B, STOM, NOLC1, PLEK, PPFIBP1, DDX21, ADK, ADAM10, GPATCH11, RNASEH2C, CD81, NIBAN2, LASP1, SIL1, H1-2, CA2, B2M, LIPA, ARF6, MCM7, NUDT5, TXNRD1, NR3C1, PSAT1, GALM, RTN4, MDC1, PYGB, STX12, GSTK1, DCK, LCP2, ERLIN1, EVI2B, CD44, KIF2C, TWF2, HMGCL, SUPT16H, CYBA, STAT2, LRPPRC, ANPEP, CTSD, ANXA11, RRM1, TRPV2, HAGH, GBA1, HMGB3, ILK, CD63, NUMB, FABP5, PDCD4, SASH1, TAP1, CAT, SATB1, DTYMK, RALB, PTPN12, NPC2, FTL, RCC2, MAP1S, CPNE2, SMARCC1, DDX18, UBA7, PPM1G, ETHE1, PSIP1, STK10, VAC14, PGD, PDLIM7, SCARB2, ADI1, ATP6V1C1, NAPA, ATP6V1H, CTSS, BAIAP2, NDUFS1, CAPG, ALDH2, BAZ1A, SDHB, PKM, SPECC1, RNASEH2B, VCL, SPN, DOP1B, PCNA, LRRC8C, MSH6, RBBP4, SH3GLB1, KPNA2, KDM1A, SNX18, IRF2BP2, MCM4, NXN, ROCK1, PI4K2A, ACTN4, P4HA1, LTA4H, RIF1, POR, PGM1, HEXB, CBR1, LDHA, CAMK1, ELAC2, GSN, CSE1L, SCAMP2, LGALS3, ATP2B4, POLA2, FSCN1, NAB2, RNASEH2A, KYNU, MYO1E, ZC3HAV1L, KDM3B, TRIM21, SDSL, CHI3L1, PCM1, CNDP2, CDK1, PLEKHA2, HDAC1, PLBD2, CAB39, DNAJC9, RAB31, ECH1, SLC17A5, SMC2, TYMP, CD82, BAG3, JPT1, PTK2B, PHGDH, ZNFX1, WDFY4, PLXNB2, DNAJC3, DAB2, DTX3L, ACP3, HLA-B, SUPT6H, PYCR2, VASP, EHMT2, MEF2D, BYSL, PGPEP1, RPS6KA1, ATP6V0D1, SH3BGRL3, HEBP1, SDCBP, LGALS9, ARHGAP18, ARSA, PLCB2, TOP2A, GPX1, FLNB, TUT7, TXNDC17, MAP4K4, NT5DC1, ADNP, RPA1, TCEA1, ALDOC, DHTKD1, PARP14, GMPS, ACADM, RABEP1, CBS, RAB1A, GLIPR2, TMEM43, BIN2, GNS, G6PD, PXN, PNPO, ATP6V0A1, ADAM17, RABGAP1L, SNX9, SMCHD1, TOM1, TTC38, MYOF, SCPEP1, TOLLIP, PAPSS1, BCAP31, PACSIN2, NUCB1, OSBPL8, FEN1, CLASP2, CORO1C, TGFB1, ME1, DACH1, ITGB1, RLF, PLSCR1, FERMT3, MSH2, DBN1, ACTN1, APOC2, DUT, FAR2, ZYX, PPIH, MCM3, OAT, CBX5, MCM6, PLEKHO2, DDX50, GCLC, CTSL, CBX3, ANKZF1, NASP, SNX12, MVP, PSAP, TAP2, SLC1A5, VAT1, LAMP1, SUN2, EML4, TNS3, STMN1, S100A9, FCER1G, MAN2B1, SQOR, TPD52L2, RCOR1, SUMF2, MBP, RPA2, INPPL1, PM20D2, CSTB, ITGB2, PTPRE, FADS2, GNA13, SPAG9, MTA1, SDHA, LMNA, ITGB5, RBBP7, ASF1B, CACYBP, DOK1, PYCR1, IST1, GLUL, SDC2, MCM5, LIMS1, SLC2A1, ITGAV, EIF2AK2, EVL, WARS1, DECR1, PPAT, AHNAK, APBB1IP, SMC3, NUP155, PNP, FMNL1, ISG15, LYPLA2, NQO1, PPIF, ATG7, SAMHD1, POLD1, IFI35, TPP1, RAP2C, CD70, UBE2J1, ITM2B, MKI67, ITGA5, DIAPH1, HLA-A, DNMT1, GSTO1, FHOD1, CD276, SLC27A4, IRGQ, TTYH3, ANXA8, DLGAP4, SH3BP1, RAB27A, EFHD2, CNP, UBE2F, CCDC88A, STAT1, PCYT1A, RAP2B, PRDX6, ATP6AP1, S100A8, NEK6, AK4, PDS5A, PDXK, TLN1, MACROH2A1, FTH1, PEA15, FLOT2, HYOU1, EHD4, MAP2K3, ITPR1, MTREX, ERMP1, S100A10, OPLAH, ARRB1, ABHD12, NCOA7, PEPD, ACY1, TBL2, DPYSL2, HLA-C, UBE2L6, TRIM72, RNF213, CYP51A1, HELZ2, CALU, APOBR, PPIE, PANX1, LCP1, CHRAC1, FNDC3B, GDI1, MCM2
Column: 41597_2024_3076_MOESM1_ESM.xlsx-Supplementary_Table_5-Unnamed_6

Genes (80): SQSTM1, PML, RNF114, CASP7, CDC123, NFKB1, ZNFX1, ALCAM, STAT5A, ZC3HAV1, FAR1, CMPK2, RIF1, TRAFD1, TRIM38, APLP2, FCGR1A, GTF2B, CASP4, RUNX3, CD70, EIF1, STAT1, NAMPT, STARD4, PDK3, EHD1, REL, ENG, TAP2, CD44, TNFAIP8, RIPK2, ISG15, HELZ, IKZF1, AVL9, SOD2, PDCD4, CD109, CKB, ITM2B, B4GALT1, TRIM25, MCL1, ESRRA, OASL, HLA-E, RASSF5, LAP3, ETNK1, PARP14, KYNU, PLEK, RWDD4, DTX3L, TNFAIP2, ACSL1, CASP10, PLSCR1, F11R, HELZ2, RNF213, XAF1, CGAS, DDX60L, NUB1, GBP1, IFIH1, STAT2, XIRP1, RMND5A, TAP1, MARCKS, NFKB2, MRPL30, WARS1, PM20D2, SAMD9L, OGFRL1
Column: 41597_2024_3076_MOESM1_ESM.xlsx-Supplementary_Table_5-Unnamed_15

Genes (198): FADS2, ECM1, LSP1, AHNAK, ELF1, DAB2, MCM4, CD59, SIL1, OGFRL1, TMPO, PPFIBP1, NPC1, CWC27, CKB, PM20D2, APAF1, NIPBL, PECAM1, CD276, DNAJC9, GIT1, CES1, MCM2, TARS2, NCOA7, PDCD4, MCMBP, CAMK2D, MCM7, CTCF, PGRMC2, RAB44, PFKP, RIPK2, FAR1, HAT1, REEP5, GLS, OASL, CHD1L, COL6A1, PIR, MBD3, XIRP1, SPATS2L, ITGA5, PAPSS2, CTSC, TRIP13, RASGRP2, NUMA1, FKBP1A, PPIF, TYMP, CTSD, DHRS9, CAMK1, SMC4, NCAPD2, GGH, CKS1B, DGKZ, ENG, ITM2B, ITGAL, ERGIC1, MDC1, KPNA2, CD58, DUT, TMEM109, VMP1, TUBA4A, RNASEH2C, OTULINL, LRPAP1, FHL1, AMPD2, FEN1, STMN1, MCM5, MCM3, SDF4, VIM, HELZ2, CTDSPL2, H6PD, DEK, NFYC, GALNT2, SPI1, ERBIN, PLEC, TAP2, TNFAIP2, RCSD1, MPG, ITGA4, FABP5, RFC3, GCA, ZMYM3, MAP2K1, PICALM, ACP3, NSMAF, UHRF2, ANXA1, COIL, UAP1, CD109, ANPEP, WDR70, EGLN1, ITGAV, GRK2, PRPS1, TWF1, CSTB, GLUL, MCM6, SLC27A4, RAB31, TOMM34, SLC26A6, GDI1, CSTA, SLC4A7, TUT7, BAZ1B, EHHADH, PSIP1, BPNT2, IRAG2, SGPL1, CYP51A1, KDM3B, PYGB, HMGCS1, HLA-B, RNASEH2B, PSMB9, RAB27A, MEF2D, STING1, SLC27A3, ANP32E, TAPBP, MRPL30, FCGR1A, SMC2, NCF2, UBL5, CD82, S100A8, FNDC3A, B2M, ALDOC, B3GAT3, GNA13, ACSL4, APBB1IP, NAMPT, TCIRG1, TAP1, NASP, ALDH2, SLC25A22, SUN2, TPT1, CNDP2, CD44, PLA2G4A, PTPRE, ADD1, STAT1, COQ8A, FAR2, MNDA, KCTD12, CRELD1, FDFT1, RNASEH2A, RFC2, RCN1, SDF2, PCNA, RREB1, HLA-A, S100A9, CDK1, WARS1, LIMA1, S100A6, SYNPO2, ZEB2, PHGDH
Column: 41597_2024_3076_MOESM1_ESM.xlsx-Supplementary_Table_5-Unnamed_24

Paper: PMC10902381 (part 2 of 2)
